Paper: PMC11398774
Source: Rummagene, which extracts columns of genes from supplementary tables. Genes are given as human symbols even where the study used another organism, and not in the table's order.

Column: medi-103-e38785.nxml-Table_1-Gene
Genes (12): OPRK1, RPS6KA5, JAK2, SERPINA6, PSEN2, REN, PTGS2, NCOA2, PTGS1, HSP90AB1, NR3C2, PGR

Column: medi-103-e38785.nxml-Table_2-Gene_symbol_name
Genes (10): CYP3A4, FSHB, CXCL8, AR, PROS1, PLAT, ABCB11, LHB, VEGFA, F7

Column: medi-103-e38785.nxml-Table_2-Gene_symbol_name_1
Genes (9): ACE2, SERPINC1, TNF, SERPINE1, F2, ABCB1, CCL2, IL6, ESR1

Column: medi-103-e38785.nxml-Table_3-Name
Genes (10): IL6, TP53, STAT3, ALB, SRC, TNF, IL1B, EGFR, AKT1, GAPDH
